Paper: PMC6677722
Source: Rummagene, which extracts columns of genes from supplementary tables. Genes are given as human symbols even where the study used another organism, and not in the table's order.

Column: 41467_2019_10744_MOESM4_ESM.xlsx-Supplementary_Data_2-Unnamed_2
Caption: iteratively the patients’ whole-exome sequencing and RNA-seq data into the human protein–protein interactome (Fig. **2**)  Supplementary Data 2
Genes (960): FN1, FKRP, H2AX, TERF1, TFCP2, CDKN1B, TKT, BEX1, TRIM28, RBM4B, H4C9, VHL, VTN, DMAP1, EED, EWSR1, YWHAQ, GOPC, TPM3, H2AJ, ZBTB16, PLA2G2A, BMPR1B, EEF1B2, CASP6, RPSA, TYROBP, TP73, CDKN1A, CBX1, XPA, SMARCB1, CDK1, EFEMP2, H3C3, RIPK2, RAB3GAP2, H2BC12, SRSF3, NIF3L1, TFIP11, THAP7, CACNA1A, CSTB, PRKCB, SIKE1, FLOT1, HDAC5, TCF7L1, PAK2, RAB1A, SGTA, PRKAR2A, SIN3A, RPL13, BMPR2, DHX15, KHDRBS1, PIMREG, STAT2, KCNA5, CDK9, NGLY1, RNF40, SSR3, ATR, SP3, IL6ST, RASSF1, GATA3, UBA52, KAT5, S100A9, ENTREP1, CBX5, PSMA1, KLK3, AIM2, YWHAG, HUS1, OTUB1, MRPL15, ACTB, CRIPT, BEX3, H2AC11, ETV3, BCAP31, HDAC1, PRKAR1A, DISC1, LPAR1, H3-3A, NCK1, PTK2, PPM1J, GNAL, CDKN2A, PCNA, UCHL5, COPS6, H3C2, CCND3, BAG6, PARD6B, VCL, CXXC5, MECOM, SRPRB, CNOT7, KPNB1, MAPKAPK3, ESR1, CREB1, KDM5B, H4C1, VCP, ETS1, HSP90AB1, TIFA, FABP4, DDX47, TUBA3C, NEDD8, COX7B, ZNF626, BCL6, WIPF1, H1-0, MAX, PRKDC, VIM, ACTG1, NEK8, PA2G4, UBQLN1, TFAP2A, CCDC85B, DCX, RPL23, REL, SPI1, CYTIP, F3, PPM1D, ZNF419, ATG10, BCCIP, MAPK8, CDKN2C, EIF6, KRTAP19-5, DCN, GADD45GIP1, FOXA1, FLNA, CD28, MAL, SET, DYRK1B, ATN1, MRPL4, FASLG, ATM, VAV1, GNG5, PRSS1, TBC1D7, STX1A, TCEAL6, GSK3B, SERTAD3, ARRB2, TFAP4, CLK2, PTPN6, CAV1, TRAT1, PSRC1, TRA2A, BRCA1, DTNBP1, MSC, UBE2Z, PBRM1, EIF3H, RIF1, IKBKG, TCTA, CEBPB, ZNHIT1, BTK, IRF1, WDR5, NDUFS5, CYC1, GSTM2, IFI30, NEDD4, CD38, PLCG1, LDHA, SPOP, DTX1, SOD1, RARA, CRYAB, ARHGEF7, CRTC2, HNRNPCL1, NUFIP1, HMGB2, SMAD9, SRF, CASP8, UBE2F, PSME3IP1, LEF1, CDC20, MAGOH, PITPNA, GRB2, VAPA, HAX1, IL2RA, ADAMTSL4, SDF2L1, STK25, UTP4, CD300LB, RABAC1, PTN, MAPK6, PAXIP1, SMAD4, IKBKB, YWHAZ, EEF1A2, PRKAA1, RPL12, LRRC59, PSMA3, ROR2, MLLT10, EEF1E1, RPL10A, CDK2, ESCO1, KRT18, DCUN1D1, APC, ARRB1, IRF4, GORASP2, PHYH, EIF2S2, SMARCA4, TP63, PLK1, MAP3K3, PIN1, SMAD2, KCTD10, PFKP, CHEK2, TUBA1A, IMPDH2, LCK, PTEN, DNAJC4, TBP, XRCC6, LPAR6, RYBP, B2M, SLA, MOAP1, VEGFA, SNRPC, DHFR, ARFIP2, S100A6, NFE2L2, PAK1, LUC7L, RAC2, NDUFS8, STX12, GNB1, RPS6, HDAC4, FHL3, RELA, HHEX, ARL3, PTPRK, PRKAA2, ERBB3, CDC37, JUN, TRIP6, CSNK2A1, ACTA1, CASP3, ANXA2, NAA20, H3-4, MSI1, RPS8, SDCBP, HLA-B, DYNLL1, MYL6, JUND, FLT3, TMEM37, LYPLAL1, USP7, FBL, H2AC25, TGFBR1, IFITM1, DDX19B, WWP1, RPL4, GNG3, POLR2A, ST13, ANXA7, PRKCA, CDH18, TBK1, APEX1, CST6, HSPD1, PCBP1, UBE2I, CTNNB1, LIMK2, JAK2, MAPK9, PFN2, USP15, APPBP2, CREBBP, RPL22, IL1R1, CENPP, NAP1L1, NFYC, FAM53C, SKP2, ACD, ACTL6A, MAPK14, MGMT, TNF, SMURF1, KRTAP10-3, APP, H2BC5, ZNF443, MAP2K1, SNRPN, PPP1R3B, ISG20L2, VTA1, PSMC3, DCAF12L2, PIK3CA, SMAD3, UBB, SIAH1, KRT31, CUL3, HDAC2, YY1, FUNDC1, WDR37, FAS, COIL, VDR, RCHY1, PPP2CA, MAGEA6, ETFA, SCN2B, CDC27, MED31, TOMM20L, TGOLN2, HDAC8, MARK2, CAPNS1, MED8, DPPA4, NCK2, TEAD4, TRAPPC6A, CTBP1, GRXCR1, METTL23, DYNLT1, PRKCZ, CD44, FGF20, SORBS3, DAXX, PAWR, HMOX2, HSF1, PRKN, COPS5, SNAP25, SP1, FA2H, EIF4A3, RUNX1T1, FCGR2B, MRPS22, GNAI2, KCNIP3, SYK, SMAD1, STK11, YWHAB, MEPCE, CD48, C19orf53, NPM3, ACVR1B, HSP90AA1, KLF6, SRC, ATF2, RXRA, KRAS, HNF4A, PLA2G12B, RPL28, SERPINA1, ABL1, KIR3DL1, NEDD4L, PTGES, HOXA1, TRIM27, TRAF1, UBE2D3, SRSF11, RAB5C, RIT2, ITGB1, FOXA2, GYPC, KCNE3, MAPK1, ATP1B3, HCLS1, IL22, EEF1D, KRT40, HBG2, PNMA1, EIF3G, DYRK1A, RBBP4, GNG4, PTPN11, MS4A2, RAD21, SETDB1, CDC5L, PICK1, SNX3, HSPA5, YWHAE, PPP1R13L, MRPL58, STUB1, TCEAL3, PRTFDC1, MAPK10, EXOSC3, CASP1, TPTE, SIRT2, RUVBL2, RPL5, PSEN1, CDK5, CCNC, SFN, KHDRBS2, CACYBP, KCNB1, HMGB1, NUDT16L1, IKBKE, CUL2, SKIL, WNT5A, HLA-E, TMEM25, IRF2, HOXB5, WBP1, TUBB, RHOQ, LRSAM1, GPS2, FGFR1, RAD51, HRAS, ING5, CCT2, SNRNP27, EGR1, EGFR, PTK2B, MRFAP1L1, DBP, CLTC, UBE2V1, SQSTM1, HNF1A, CD302, GATA2, SDF2, MSN, PPP2R1A, GSTK1, SNAI2, ZNRF2, RB1, FHL2, MLH1, PIR, HDAC6, TRAF6, COMTD1, BET1, EPB41, IDS, MTOR, TERF2, PKIA, RPS2, MRPL41, SRSF7, ATXN3, MAGEA11, KRTAP5-9, ARPC5L, VAMP3, ATXN1, TFB2M, SYNE4, RPS5, ELOC, ZCCHC10, SIRT1, AURKA, AKT1, CCR1, PPP1CC, NKIRAS1, TWIST1, BABAM2, PPARA, NDEL1, PTCH1, ELF3, RPL11, IL1A, SPR, SNRNP70, PRKCSH, CSNK2B, MAPRE1, LYN, ZAP70, PSMA2, MYH9, PHOX2A, S100A7, DLG1, PRDX1, NCOR1, RPRD1A, CYB5R2, UNC119, GAR1, IFNAR2, CUL4A, PSME3, LCN2, DAB1, CSNK2A2, KRTAP10-9, ETV6, MRPL20, SALL1, SLC39A4, ARID1A, STX4, RAE1, PLAAT5, XPO1, TRAF2, BAP1, ENO1, RBPJ, TUBB3, ACTC1, TSG101, MDM2, PDZD11, LNX1, TP53, RPL24, ATG5, SUDS3, RNF7, CEP70, RASD2, TBL2, RPL41, CHCHD2, RHOA, PFDN5, KPNA2, CFL1, SCN9A, TGFBR2, TBX3, RAP2A, TFAM, RARG, KCTD14, STC2, BAG2, MRPS23, CTDSP2, RPL14, S100A8, ZFP36L1, CUL4B, DNAAF2, FTH1, AURKB, KIT, PRPF40A, KRTAP10-5, CHD4, RAB41, BTG2, FHIT, EP300, H2BC15, AGTRAP, STAT3, FAM174B, H2BC21, SIGLEC6, TNNI3K, UBD, CBL, PARVG, LBR, GTF2F2, ZNRD2, ATF7IP, CALM1, CANX, ANP32A, INO80E, SRSF2, RUNX1, YES1, GOT1, MUSTN1, DBN1, BCL2L1, GNGT1, TMEM109, ABI2, CEBPA, H2BC3, CHEK1, SPRY2, CCNT1, SRSF1, PON2, HNRNPC, NRAS, MYB, TSC22D1, ANG, MEOX2, RIC3, DNAJB11, GNAS, ILF2, PLAUR, WT1, TGFA, RCC1, ZNF844, HIF3A, POT1, TRIM23, HSPA4, SH3KBP1, ERBB2, SIRT7, ELAVL1, NPM1, CASP14, KPNA1, KLK2, ATP5F1A, SUMO2, GTF2B, KLF5, RAC1, IFNE, HNRNPA1, GMCL1, HDAC3, POU2AF1, MCM7, DAZAP2, PCLAF, REX1BD, ASRGL1, TCF4, MAP3K1, C1QA, ISCU, ITSN1, EDA, SKP1, SPTAN1, HLA-DRA, BIRC2, SPATS1, MYC, H1-5, UBE2D2, PMEPA1, SKAP1, TG, TLE5, CA8, NFKB1, MTMR12, STAT1, RNF20, LBH, EEF1A1, SH2D1A, CDCA3, TAGLN2, VAPB, PMM1, CDC42, CFTR, CAND1, KBTBD7, UBQLN4, FGFR2, APCS, FGR, TAF1D, DDIT4, BRIX1, HLA-DOA, PSMB5, THPO, POLB, CDK4, GOSR2, RPL22L1, SHC1, PDCD1, ATG12, MTA1, RAF1, TCL1B, MAP3K7, CHIC2, TRIM39, NFATC4, CHUK, SPANXN3, PHLDA3, BTRC, EIF1AX, PIK3R1, RAB3B, DCPS, H4C2, CCDC42, RDM1, ATP5PB, PHF6, LGALS3, ISG15, HSPA8, AMOTL2, GPATCH4, PXN, COX6A1, KAT2B, MEOX1, PABPC1, NR3C1, EDDM3B, NFKBIA, RAD23A, ONECUT1, PIH1D2, FCF1, PARP1, RTL8C, KRTAP4-11, PIP5K1C, RPS18, ADH1B, MSX1, XIAP, MDFI, SIRT3, FYN, GAPDH, MORF4L2, SKA2, RUVBL1, PIAS2, BSG, GABARAPL2, YEATS4, CUL5, HGS, MAP2K4, EZH2, MXI1, CARD16, TPM4, NEIL2, HDAC7, CBFB, POLR2E, TNFSF4, GOLPH3, RPL6, DNMT3A, EIF3I, RPL31, CRK, RAB40C, RPTN, BCL2L12, SNTA1, HSD3B7, NUP133, MAPK3, KRTAP4-12, HIF1A, OTUD4, LZTS2, TGFB1, ID2, IL7R, SDC4, ORAI2, GOLGA2, ARHGAP1, GFI1B, CDH1, TRAF4, FOS, FCER2, LCE1B, HBZ, KEAP1, POLR1D, FHL5, CD4, MCC, NUCLEOLIN, TLR4, UBE2W, TCF3, CDK6, AR, SMCP, RPL8, TXN2, METTL17, SUZ12, BCL2L11, SEMA7A, E2F1, PRKCD, CRP, EZR, HBB, CHRAC1, CENPA, XRCC5, HNRNPK, SUMO1, PLSCR1, PRKD1, LRP1, EBI3, PSME1, TRIP10, PPARG, TRIM31, ITPK1, CCL23, JUNB, RPA3, GSK3A, LUC7L2, SNF8, C11orf87, BCL2, H2AC20, H2BC18, MID2, PEX19, KLHL12, CUL1, PPP1CA, TK1, RBPMS, LTBR, CALR, AP2M1, CTCF, NKX3-1, DNASE2, PRNP, PRKACA, MID1IP1, CALCOCO2, THYN1, PGM2, DLG4, HDGF, PRRG1, H3C1, DNAJB2, SH2D4A, NOP16, SMC3

Column: 41467_2019_10744_MOESM8_ESM.xlsx-Supplementary_Data_6-Unnamed_1
Caption: HIF1α activates the transcription of multiple genes involved in many human diseases, including cancer2**6**  Supplementary Data 6
Genes (715): MET, CORIN, HCN2, DTWD2, ADAR, DDX18, KHNYN, DHCR7, NEK11, AURKA, MED26, RNF145, HPN, ADM, NEMF, DUSP3, PFKFB3, WDR12, MZF1, ATG9A, AQP1, PIH1D1, DDX50, ANGPTL4, POLR2H, HEMK2, HSD11B1L, SALL1, PPAN, PLOD3, RAD23B, SSRP1, SCD, CCAR2, JMJD6, CEP250, FOXM1, RPS6KB2, ASCC1, ACTL7B, YWHAG, EPHB6, ATG2B, ZNF296, ADD3, ACYP1, NAGS, BCKDHA, UXT, CLPB, BHLHE41, CCNI, P4HB, STC2, TARS3, CLCN2, DSP, GPN3, H4C16, SLC35B4, NOP58, ADPRS, DARS1, KDM5C, PMS1, LEKR1, INSIG2, MICOS13, CYP27B1, HDAC5, KRR1, PDLIM2, OPA3, DNAJC8, GYS1, WDR54, RRAGA, LUC7L3, TM2D3, HDAC11, CHD3, ZNF215, P2RX3, SHC4, LNPK, PNPLA8, P4HA1, ECE2, SMAD3, CXCR4, FKBP3, NREP, UFC1, PGAP1, MLH3, CDK1, PRSS53, ABCB9, TSPAN5, URM1, SEC61G, TMEM150A, KDM4C, HSP90AA1, GNA15, THAP5, TMCC1, CTNNB1, ZNF292, NUDCD2, CD68, TRMO, HNRNPL, PPFIBP2, HEXA, H2AC25, CHCHD1, DRC9, TRPV6, FGF22, VAMP5, MRPL54, SPRYD7, LCN10, FTSJ1, LPO, BHLHE40, NAV1, KCNG3, ARL4A, FGFR1OP2, HNF4A, CARNS1, CISD2, ZNHIT1, FAM13A, CA9, PNPLA7, RNMT, PNKP, ZNF311, VEGFA, NDUFC1, RIOK3, METTL1, EGLN1, HSPA4, H2BC26, SYT8, KHDC4, KCNJ15, FANCM, USP37, ABCB6, C2CD3, WNT2B, MDH1B, MRPL14, MAMDC4, UBE2D3, HAGH, NADSYN1, LOX, SENP3, CGGBP1, RASD1, CATSPERD, SOS1, MRPS18B, EFNA3, HOOK2, SLC4A4, CAPRIN1, F10, CYP26A1, GTF3C4, SPAG4, ANXA4, PLEKHA8, SGSM2, TPR, STBD1, DDX31, FKBP15, SRSF9, CASC3, SEMA4B, SLC2A5, FBXO17, SERPINE1, CP, TBC1D22A, DCTD, SKIC8, RDH11, HDHD5, HSP90B1, SNAPC3, VGLL4, ING1, ERBB3, VMO1, TLCD3A, SLC2A1, ATP6V0D1, SLC31A1, NQO2, GADD45GIP1, RBM8A, BSG, GZMM, SEC23A, ATP5IF1, RELL1, GBE1, NUP98, TLR2, NPW, KRCC1, INSIG1, DCAF13, PRELID2, EGFL7, CDC27, PDE12, UGP2, RUNX1, PLIN2, ZNF395, NSMF, PNISR, ODR4, LCN6, POFUT4, GPI, GTF2H1, KDM3A, NIM1K, SCTR, PCBP1, NFE2L1, SH3BP1, CTDP1, AGPAT2, ATAT1, ROMO1, GALNT18, LRRC23, DPY30, SLC50A1, BSCL2, SEC14L4, EXOSC5, NAT10, C2orf42, BNIP3L, EFNA1, EMSY, MSMB, INHA, EID1, TSFM, SPTBN1, IP6K1, CHST15, TNS1, MYC, TMEM102, ELK1, TUSC2, BIRC3, PRKG1, CYCS, PKIA, IMP3, DYNLL1, CCDC34, PYY, JUNB, BDKRB2, IRF2BP2, DEPP1, INO80D, ADAMTS9, ADAT2, CNOT9, GNAQ, PLOD2, GPD1L, ARHGAP18, SLC16A3, PPOX, FBL, TBC1D32, ARL6, SDC2, CUL2, TMEM18, APOLD1, AK2, HK2, PSMA1, PDXP, DOK3, UBA5, PKD2L1, RASSF1, LZIC, ALG3, PLOD1, FAM174A, AGRP, DMXL1, PEX11B, PTPRN2, TSR1, SPRY1, SLC35A4, PCF11, RMI1, ARHGAP5, NME1, ATP5PO, QPCTL, UBA6, OXSR1, IPMK, PAIP2, MAGOHB, BRK1, ENO2, DTNA, MED11, MXRA7, SNRPD2, SLC28A1, ADPRHL1, PARVB, TNNI2, MIF, ORMDL1, ZNF547, DNAJB9, BCAT1, PPID, HMOX1, CFAP96, CSTF2T, TF, TMEM37, DDX41, PPP4R3B, RRM2, DENND1A, NCOA4, OGFOD2, PGS1, GNG3, GOLT1B, ITGB3, PRDM16, SNX33, SLC38A5, ZHX2, ACTR1B, HPS5, MARCKS, GPR61, RPL3, MRS2, YAP1, STAMBP, HGS, HNRNPUL1, LDHA, MYL4, TRIM9, FASTKD2, TNFRSF10D, TYMS, C8A, GRPEL1, GAPDH, ITFG2, HSPA9, ENKUR, USP21, CHRNB1, POGLUT3, PCMTD1, ARL16, GLTPD2, FDX2, TULP4, APBA3, PGK1, MTFP1, CRKL, PES1, RIT1, NOP53, WDPCP, NMNAT1, TNNT3, MAB21L1, MAPK3, DPCD, PCSK6, CXCL16, MED31, HMMR, TRMU, NEGR1, WNK3, SAP30, PNRC1, TSTD2, SPG7, UFSP2, CHCHD6, N4BP1, MDH1, SLC1A2, ARL6IP4, EIF3D, CARS2, ENTREP2, ACTL7A, AJM1, HNF1B, ARG1, SLC35E3, ENO1, ACAD11, PSMD9, RAVER1, ARLN, SERGEF, AGGF1, VDAC1, SLC2A14, LGALS8, TMEM94, TMEM144, AHSA1, OBSL1, POU2F1, DNAI1, ZMYND15, ZNF398, RUVBL2, GDF15, TBC1D17, HLA-G, POLRMT, ANKRD26, RSBN1, ELL, CDC34, ZNF514, EGLN3, PRPSAP1, C1orf54, R3HCC1L, KDM4B, MPP2, RDH12, RAP2B, RASSF4, PRR22, ARF6, SLC43A3, ZNF790, TP53, CIART, ALAS2, PEMT, S100A4, XXYLT1, RAPGEF6, MED9, MED13L, JAM2, SERTAD1, ARID1B, RRP1, RPS8, GEMIN7, TRIT1, SCRN1, KNTC1, FNTB, C8orf58, SLC30A10, STC1, FAM193B, CREB1, NFS1, CAPG, SLC38A3, GPATCH11, PRKCH, LRMDA, ADAMTS1, NUP58, HMGCL, PSMB6, PJA2, NEK6, SND1, PPME1, FAM162A, MLLT10, FKBP14, APBB3, NAA15, GRTP1, FGF11, WDR36, SMS, ARRDC2, ING2, TNS3, RAB17, GNAI3, ITGAX, NR2F2, H2AJ, CANX, DIPK1B, AKT1S1, UPRT, KANK1, DENND5A, SEC23IP, NRN1, TEKT2, CCDC97, CARHSP1, HORMAD2, CCNG2, TARS1, LONP1, WDR89, FBXO15, CFAP251, WSB1, SLC8A3, FAM131C, HECW1, RSRC2, SMC2, KLHL31, NCAPD2, CHSY1, ANKRD37, RLF, JUN, ZMYND12, ALDH16A1, CNBD1, USO1, GOLGA1, SON, PPP1R3C, MTMR7, ZMYND8, SLC2A3, PPP1R10, MRPL23, TM9SF2, KCMF1, NBAS, VKORC1, HAUS6, DHX40, VWCE, KITLG, RNF181, PPP5C, NSMCE3, CHD1L, MED23, NEK1, NOCT, CCL20, ANAPC16, PRKN, TRMT61B, ARL4D, ZDBF2, KIAA2013, FZD5, BDKRB1, HDAC2, PHPT1, DNAJB2, GPT2, AOX1, ADORA2B, ALDOA, ELP1, DACH2, NIBAN2, CYBC1, GLRX, NCOA7, GPATCH1, TMEM51, SRA1, NPY5R, FAHD1, LRP1, RSPH9, SMCR8, SPHK1, ATG4B, KCNE4, DUS3L, COQ7, THNSL1, BLOC1S6, ESCO1, SLC6A19, SLC35E1, DDIT4, SUMO2, SERPINB6, ZFP36L1, TMEM131L, NARF, NBEA, ANGPTL6, MAML1, CHD6, CISD1, PKM, AKAP10, SPICE1, VPS45, SDR39U1, CSTB, KMT2E, DCAF11, SCN1B, AUH, EXOC5, ACOX1, POLL, THAP4, RAPGEF1, TMEM45A, ZNF598, TBK1, SLC41A2, HSF4, ADSS1, ASPH, RTL8C, TIAM1, SEC24C, RECQL, BNIP3, NOL3, ACBD5, NCBP1, MIX23, EEF1AKMT3, SRSF7, SLC25A32, MPI, PDE4D, CSTF1, CDK7, UNC5D, CEACAM5, EIF4A1, ZNF425, EHD2, PRB3, GTSE1, PFKFB4, FSTL4, TOP3A, KRTAP4-2, HECTD1, BCL2L2, RPL36, DCUN1D2, PEX3, TMSB10, KDM5B, PTPN22, ZNF248, C17orf100, TAB3, CARF, ANKZF1, DDX21, SEC14L2, PPCS, HEATR5B, LMLN, MAPK7, ALKBH5, MAN2B2, RBM39, METTL23, P2RY11, LEO1, MYO5B, ZGLP1, NFIX, ZNF2, PGAM1

Column: 41467_2019_10744_MOESM3_ESM.xlsx-Supplementary_Data_1-Unnamed_1
Caption: first collected the significantly mutated genes (SMGs) identified from large-scale genome sequencing projects across **1**  Supplementary Data 1
Genes (670): ARID1B, EPHA2, SCAI, THSD7B, ACSL3, NEDD4L, ZFR2, CREBBP, GLI3, GNG2, TTLL9, MYH10, RPGR, SYNCRIP, STX2, MGA, AGO3, ACO1, IL18RAP, CIC, FOXQ1, CAP2, EPHA3, ERBB3, CDHR3, CDC27, GPSM2, FIP1L1, KMT2C, TAF1, PIP5K1A, LRPPRC, CHD6, DNMT3A, NADK, CCND1, TTN, ALKBH6, SRPRA, HGF, QKI, CAPN7, MPO, DOT1L, MICA, RYR2, FAS, SLC4A5, SLITRK6, MMP13, C3orf70, CSMD3, PASK, ABL2, HNRNPDL, CLCC1, POLE, PCSK5, SMURF2, COL1A1, EPHA1, ATF7IP, BRCA1, SMARCA4, RAB40A, CNOT1, KDR, ACTG1, POLR2B, RHOB, TNFAIP6, PRKCZ, KMT2D, EPHA4, IDH1, KCNB2, CDH19, SMARCA1, FUBP1, CUL2, FBXW7, LCP1, LCE4A, CLOCK, GABRA6, CHD9, RBBP7, CAST, NUP107, CDC73, PIK3R1, ALK, EIF4G3, HDAC3, TRPV6, HNF1A, CHD4, ZRANB3, NCKAP1, USH2A, KDM5C, NCOR2, PLCH2, MAP3K1, TRIO, WNT7A, INPPL1, IRF2, RIMS2, MAP2K4, TNPO1, NAP1L1, SOS1, YBX3, MECOM, ATF1, ARFGAP3, LAMA2, SGK1, MYCN, TXNDC8, TJP1, SEC31A, PLXNB2, BCLAF1, RPSA2, EEF1B2, ZNF620, SPTA1, STAG1, ACSL6, OR9A2, DIAPH1, MEN1, PSME3, ARID4B, IREB2, SLC9C2, TJP2, FOXA2, TFDP2, SMC1A, ASXL1, G3BP1, FAT2, RIT1, MTOR, MCM3, AQR, MEF2C, JMY, BRCA2, EFTUD2, PABPC1, USP6, DCAF4L2, MED17, ASH1L, NCOA3, MYO1B, KLF6, BRINP3, RASA1, TRIM6-TRIM34, PTGS1, CEBPA, TPTE2, TRERF1, KIT, BCL11A, ACTB, DICER1, FCRL4, TPX2, MROH2B, NCF2, ERBB2, CUL1, SOS2, CSDE1, TBX3, PPP6C, WT1, BTG2, ESR1, HPD, SMC3, TRIP10, CCND3, BRWD1, MSR1, KLF5, ACACA, IPO7, SLC9A9, ZNF770, PSMA6, CCAR1, TBC1D12, NSD2, GPC5, CRNKL1, WNT5A, CCT5, GNA11, PPP2R5A, FZD3, CFAP47, SRGAP3, CDKN1A, MAP4K3, FOXR2, CUX1, TRIM23, GUSB, BLM, GABRB2, GOT1, ARHGAP35, GALNT17, SYK, TLR4, FAF1, MED23, SACS, CLSPN, WNT2, AFF2, CDK12, NDRG1, BRAF, RB1, FANCI, ADAM10, WIPF1, AHNAK, LNPEP, GPR32, RHEB, NUP93, CYLD, GNAS, ARHGEF12, SMAD4, DHX9, IRS2, RELN, RFC4, MYH11, PSIP1, KLHL8, ARHGEF6, CEP290, DEPDC1B, DYNC1I1, TGFBR2, CBFB, DHX15, CDH9, COL11A1, SLC26A3, PCBP1, HRAS, HNRNPK, LRP6, SCN9A, MLH1, RAD23B, RFX6, ADCY1, TBL1XR1, SVEP1, ACVR2A, AXIN1, TMEM147, SPEN, LUM, CTNNB1, ADAM29, DCTD, EIF1AX, PRRX1, PLCB1, DRD5, EGFR, CDK4, APC, WASF3, RHOA, SOX17, MAP7, NLRP5, CDH18, CUL3, TCP11L2, RO60, CLTC, LRRC55, CALCR, COPS2, ARAP3, H3C2, PTPN11, MUC17, PCDH18, TRIM51, ACVR1B, RBM10, PTPRF, KMT2A, ARHGAP29, TXNIP, FAM135B, CHD8, NFE2L2, PGR, SELP, TCF7L2, CLASP2, CCDC120, HCFC1, ELOC, CCNB2, PSMD11, PTPN12, EIF4A2, STIP1, MAGI2, FANCM, FLT3, ATP2B2, DACH1, PPP3CA, CARM1, TAOK2, FAM47C, ATP6V0D2, ODF4, CTCF, ARFGAP1, MIER3, KEL, ZNF844, SF3A3, MAP2K1, ATIC, KALRN, KMT2B, NUTM1, PPM1D, SFPQ, MORC4, EEF1A1, NOTCH1, ERCC2, POLR1G, RNF43, ELF3, ERBIN, ATRX, IRF7, OR6A2, TCF12, CDH1, CDX4, PTPN22, GRIK3, BMAL1, POM121, HSP90AA1, NUP98, MICAL2, DCLK1, CDKN1B, KLHL5, TP53BP1, STK4, MAT2A, YBX1, CTNND1, ITGA9, FAT1, PIK3C2B, DIS3, AFDN, PCSK6, CIITA, PODNL1, PAX5, GCSAML, PIWIL1, CMTR2, BPTF, PRPF8, CDKN2A, MYH9, PIK3CA, ZNF471, KRTAP20-2, ZC3H11A, PHF6, EIF2AK3, FKBP5, DHX35, NFATC4, GPS2, KEAP1, WNK1, RTN4, F8, MMP2, FGFR3, TOM1, MBD1, FRMD7, CHEK2, RXRA, MYH14, PLXNA1, STARD13, FXR1, AJUBA, TP53, ZNF750, SIN3A, KRAS, NF1, G3BP2, UGT2A3, APAF1, ABCB5, EZR, NCK1, ARID2, ATN1, KLF4, CNOT4, AHR, CLEC19A, NBPF1, MACF1, ACTG2, SULT1B1, HLA-DRB1, ARID4A, NR4A2, U2AF1, NBL1, SNX25, FAT3, B2M, SPRR3, SEMA3C, BAZ2B, SRGAP1, PIK3R3, DMD, KARS1, PABPC3, HLA-A, STAG2, PTPRU, DCAF12L2, RASGRP1, HORMAD1, ARFGEF1, MCM8, PNPLA3, RBM5, FOXA1, SIRT4, ZFHX3, RHOT1, AZGP1, NKX3-1, GIGYF2, ROBO2, TCF4, NSD1, HOXA7, NPNT, RSBN1L, ARHGEF2, ZIC4, TNPO2, THRAP3, ZFP36L2, CHD3, ASPM, TET2, FUS, BTNL3, RAF1, MGMT, CTNNA2, ZNF638, MET, NRAS, MAP3K11, ATP6AP2, HDAC9, AKT1, AFF4, NSD3, ABCB1, MED24, RAD21, PTEN, HSP90AB1, STIM1, CASP8, GATA3, BAP1, BNC2, FGA, HLA-B, PDGFRA, ELF4, CSNK1G3, NTN4, DNER, VIM, GNAI1, UPF3B, SPOP, NF2, KDM6A, EPHB2, NTRK2, EDNRB, CNOT3, AXIN2, CCDC6, CNTNAP1, PTPRD, GNPTAB, ANK3, NCOR1, ATR, RASA2, AMER1, RGS3, MFNG, CTTN, DGKG, MAP3K4, PPP2R1A, SIGLEC8, BMPR2, SPTAN1, AHCTF1, ATM, ADGRL2, INPP4A, MED12, DLG1, SEMA3E, COL1A2, CUL4B, SEC24D, EIF4G1, CAD, NPM1, FN1, SHMT1, CHD1L, THBS1, OTUD7A, MUC20, ZNF99, ZFHX4, MYB, LIMCH1, SOX9, LIMA1, H1-2, NOTCH2, SLC44A3, CYTH4, DDX3X, CRTC3, OR2G3, XRN1, ACAD8, AKAP3, ZMYM3, SF3B1, IRF6, MUC6, EIF2S2, OR2L2, PBRM1, AFM, EZH2, AKAP9, PAIP1, PNN, ITSN1, CD1D, ZFP36L1, TAP1, FRG1, ARID5B, ZMYM2, PER1, PRKAR1A, ING1, ZNF814, RBMX, MAP4K1, SLC1A3, IDH2, SETD2, MKI67, HSPA8, TCHH, FGFR2, TAOK1, GOLGA5, SEMG1, FOXP1, MRTFA, STK11, RPL22, RUNX1, CD48, MAX, PPP2R5C, RPL5, DDX5, GPX5, LDHA, SUZ12, TPRX1, GPC6, MLH3, ANKRD36, VHL, FMR1, CASP1, ABCC9, NUP210L, ADNP, GABRA1, HLF, TSC1, TFDP1, BCOR, ARFGEF2, SETDB1, LZTR1, SMARCB1, ELF1, PARD6B, USP9X, XBP1, ARHGAP26, RAC1, CARD6, ARID1A, EP300, NR2F2, CAT, AMY2B, CSNK2A1, METTL14, PIK3CB, PLCG1, TCERG1, SMAD2

Column: 41467_2019_10744_MOESM5_ESM.xlsx-Supplementary_Data_3-Unnamed_1
Caption: pathway enrichment analysis, and (b) well-known disease-associated gene enrichment analysis. As shown in Fig. **3**  Supplementary Data 3
Genes (1392): PRKAB1, ACSL4, ELOA, COL1A1, SELP, ELMO1, UPP1, IL15, AGTR1, UBE2A, PPP2R2A, MGST1, DDR1, GSTM4, SLC45A2, IGF2, APOA1, PADI4, GSTA3, C5, PIGU, BDNF, UGT1A1, HADHA, PECAM1, APEX2, PIK3C3, CHEK2, EEF2, TUBB3, TAP1, RB1, DPYD, IGFBP7, SHC1, LMTK2, IGF1, GOLPH3L, TSHR, F2, AGTR2, ZFP36L2, UQCRFS1, DRD2, IL6, SYT6, CCN2, HSPA12A, CHIT1, TPBG, MAP2K4, SSTR5, RPS6KA3, MCM5, PGR, PRKRA, MAT2A, C5AR1, WDR7, CSNK2A2, SLC29A2, PRKAG1, CBL, IFNAR2, TGFB1, SLC45A1, GCLC, F13A1, THRA, ANPEP, ACAD8, AMT, LRP2, SCNN1A, BRIP1, SOD2, ST14, IFNB1, HIF1A, GPX2, TYK2, MYRF, ARNT, CREBBP, HBB, ITGB1, PDGFA, LIF, RGS17, CYBA, RORA, FYN, HLA-DQB1, CXCL1, SETD4, FLT4, LAMC1, DFFB, CCND2, ADH4, ULK3, PBX1, PRKCB, ACVR1B, FBN2, B2M, NXPH1, PEX14, PIK3R3, TYMP, EPHX2, IL3, RAD54B, BAG1, KCND2, HTR3A, TOP2B, MCM2, SDHD, PADI6, GADD45B, HTR1B, DDR2, LEP, SOD1, COMT, ABL1, ITGB3, GNAS, LSP1, PRLR, POR, ACTA2, CDA, MYD88, CDKN1A, EGLN2, ZMIZ1, ICAM3, NXN, PDF, RUNX2, TOP1, SLC12A5, ABCC4, POLR1G, RIPK1, APRT, RAC1, YWHAQ, BRAF, DOK2, CCNA1, DUT, EGR1, FGF2, IGF1R, MAP3K1, IL10RB, RBMS3, KITLG, RPS6, CD55, BCL2, MMP21, TLR9, LIG3, MMP12, ITGAV, CTBP2, NF1, PDGFRA, BCHE, PTPRS, CLCN6, MMP26, PTPA, FGF4, CD14, PON1, ALK, HSPA1A, PIK3CB, NDUFS2, SFTPD, HOXB13, HAO1, CHRNA4, PTGES, MMP2, FGFR1, CSMD1, ENPP1, RRM1, NDUFS3, PRKAA2, SLC22A3, RHEB, ERCC2, PTGDR, CDC34, GNMT, CABLES2, XRCC6, MLXIPL, HMGCR, EDN1, AKR1B10, EBF1, LGR6, MUC2, NDUFA5, S100B, TOLLIP, PLA2G4A, SIAH2, AKR1C3, BID, FCGRT, ABCG8, GPC1, MYC, NFKBIA, JUN, TSC2, LEPR, HSD11B2, FGFR3, BCR, MYO6, GC, SLC5A8, RAF1, CDKN2A, PRKN, CDYL2, HIF1AN, CCN1, RRM2, CABLES1, TCN2, WEE1, B4GALT4, POMC, IL10, CDC20, TGFBR3, SPINK4, UGT2B7, ARVCF, CLU, LMAN1, GSTA5, AFM, CCL8, PRDX6, KRT20, PSMB8, TGFB3, NOS1, JUNB, CXCL9, TDP1, PHB1, MUC5AC, IL12RB1, ALDH1A1, VEGFA, PTGER1, XIAP, SLC7A11, IL17RB, GSTA1, ASL, AMPD1, NDUFS4, TLR6, RBP4, ALDH7A1, FES, ARG1, MAP3K7, PRKAB2, TK1, PTGS2, UBE2I, SFRP4, APC, HARS1, ARG2, SLC1A2, C3, SULT6B1, TEP1, EPO, RXRA, CDH5, ARID1A, GATA4, KLK6, HDAC1, FURIN, SLC6A4, STK39, VHL, BAD, DCLRE1B, SLC38A4, MAP3K8, GSTM1, LCT, WT1, CCR3, KYAT1, PPIC, KLK3, MED1, PDGFRB, GSTP1, HPGDS, ADA, IKBKB, FCGR3A, HSD17B7, ALDH1L1, PRKACB, DOK1, GPX5, EEFSEC, ALDH1A2, GPI, YWHAE, RELA, ELANE, SOS1, ABCG1, BAX, CHRNA5, DUSP1, RHPN2, NCOR2, GTF2F1, CSNK2A1, TXNRD1, GJA1, SLC24A4, IRAK4, NR1H4, RYR1, GADD45G, SOCS2, LDHAL6B, C1S, FGFR4, ITGB2, HLA-DQA1, CTBP1, ADAMTS16, CSTF1, RPL15, CBS, RNASE4, AHCY, EREG, BAK1, HSD17B3, ANGPT2, SLC6A18, ITGA6, TLR2, STAT4, CDH1, NDUFA9, STXBP4, HTR1A, FLT1, MTOR, RPL13, ACVRL1, PML, CCDC190, SIDT1, LSM2, SLC5A1, HPN, IL1A, CAPN10, SMAD4, RAD23B, NDUFS1, RXRB, LTA, PPP1R1B, APEX1, VAV3, NUF2, MMP7, TGFBR1, LY96, SMURF1, MCM3, RPN1, SERPINA1, NFKB1, WNK1, IL4R, IL1R1, TNFRSF1A, ARRB2, MMUT, NAT2, SLC28A1, RNASE1, TLR7, GEM, KRT8, TLR3, ZWINT, SULT2A1, CDC25A, CASP7, ESRRA, IFNG, MSH5, ERCC6, MAPK3, KPNB1, SNAI2, SLC2A1, F8, PTPN11, PDZK1, PIN1, AGXT, MMP9, PTPRG, NUP214, EGLN1, XAF1, HTR3B, MMP13, EDNRB, AMACR, RAD52, DCN, PPARA, AURKA, RALY, S100A1, SLC30A8, MITF, SLC22A5, DRD4, SEC14L2, MMP1, JAG1, FCGR1A, PRNP, PABPC1, FBXW7, ENO1, RAC2, CTH, EYS, HNF4A, PPP2R1A, ABCB1, CHST9, IL2RA, NQO2, GPER1, PRKCE, LDAH, MTA3, HSP90AB1, MTAP, SCN1B, MCL1, SLC2A2, GSTO2, PRDX2, PLOD2, PAX2, TUBD1, HLA-G, OPRM1, CDKN2D, ADRB3, CFTR, RFC1, HSPA8, XRCC2, ENOSF1, LRP5, TCF7L2, ABO, SERPINC1, NCF4, RPS6KA5, LCN2, MX2, INHA, NDUFV3, DOCK3, CD86, PARP1, XBP1, VKORC1, NR3C1, HNF1B, MPO, RNF146, IFNGR2, IL1RAP, G6PD, GABPA, MPG, FOXP4, NRP2, TAP2, PPP1R13L, KPNA2, KDR, TPMT, CES2, UQCRB, GRIN2D, DIO1, JAK1, ORM2, ANXA3, RPL23A, CENPU, NT5E, GSTZ1, ARHGEF5, APAF1, KLC3, NDUFS6, CXCL8, HRAS, ACTB, AZGP1, TBXAS1, STAT5B, TOP2A, NEDD9, BPI, TRPM7, HPRT1, KRAS, PLCG2, JAZF1, PREP, BIRC2, FMR1, TP53INP1, FEN1, KCNK1, PAK1, APOC1, TXNRD2, DNM2, AR, IL12A, SCN9A, VWF, MSRA, RHOA, SUMO1, CCDC170, AXIN1, PRKDC, HNF4G, PHGDH, STK17B, HP, SMAD7, NR1I2, PDK1, ZBTB38, THBD, GHSR, FAS, BGLAP, MTR, SFRP1, AGT, TYR, MLH1, ADRB2, SLC10A2, MME, ACHE, RALBP1, CD4, BRCA2, UGT1A6, ERBB2, BCL6, TRAF6, LDHB, GSTA2, TCF19, HLA-A, SSH2, CDK5, COLEC12, HSD17B2, SOD3, SMAD2, EPAS1, NEK2, DDIT4, IL3RA, EPHX1, ACP1, TRAM1, PIK3R2, PRKCZ, SLC9A1, FDXR, ERCC4, SCNN1B, SLCO1B3, VCAM1, PRDM2, TNS3, MYNN, EGFR, PRKCA, F3, NRXN2, RASSF1, TPH2, CHD1, KCNJ11, TUBG1, HBEGF, TLR4, IGFBP3, CCNE1, DRD1, LTA4H, RPS6KA1, HLA-DRB5, STK11, FCGR2A, CSF3R, GRM1, ANKLE1, SCN3A, JAK3, PTEN, NDUFB6, TAB2, LST1, NDUFS5, FDX1, ERBB4, SELE, STAT3, ZNF365, XRCC4, ATP7B, AHR, DCBLD1, NUSAP1, SSBP2, FMO3, GSTA4, ARMC2, GCLM, PDE11A, PAH, TERT, RFX6, RAN, POLE, PPARD, POLD2, CAMKK1, GRM7, LIPC, FCGR2B, C1QA, SRC, IQGAP1, ALKBH3, ZBTB16, CYC1, SRD5A2, NFE2L2, MTHFD1, DPYS, MECP2, EBF2, HLA-DRB4, ATP2A3, RBBP8, FUS, SMUG1, POLE2, EGLN3, XPA, CCNG2, NRG1, KLF4, MS4A1, SLC22A1, TET2, AKR1C1, ME1, TNF, ODC1, HLA-B, ALDH2, TP53I3, SYNJ2, GPX7, EGF, ADIPOR1, SLC8A1, CD3E, GPX4, BIK, C1QC, AICDA, SLCO2B1, EP300, NRIP1, CCNB1, BMP1, ERCC1, HMOX1, LIFR, NTN1, ATRN, UPB1, MAPK9, ITPR1, SCN5A, DKK3, NPM1, TSPO, IL6R, CD44, PKHD1, LAMA5, APOC3, SST, TNFAIP2, ORM1, PHLDA2, HSD11B1, IRS2, ADIPOR2, HAPLN1, ANXA11, ARAF, LCK, PXN, ACVR1, DAPK1, MAPK7, PPP3CA, JAK2, NEK10, CSNK1D, HMGB2, BHMT, IL5, GRB7, TFRC, TBX3, IDE, TRPV1, SLC29A1, FCER2, RUNX3, FASLG, IDH1, WDFY4, STAT5A, CLPTM1L, CD3G, HFE, PLAT, FGF9, IDH3B, AKT1, BHLHE41, ELL, DPP4, KALRN, GAB1, SCN3B, CACNA1H, SMAD3, SKAP1, ZGPAT, KRT13, TNKS, CAT, NDUFA10, UGT2B4, STK17A, EPOR, IL2, ACP2, MSH3, TCN1, GSTT2, RGS2, SOCS1, RRM2B, AKR1A1, NDUFV2, UCK2, CALCR, CDKN1B, GGH, GTF2E1, PSMA4, CTSH, ADH1C, PDHA1, IL2RB, AMHR2, CHRNB4, FBN1, IL1RN, ATE1, KISS1, SULT2B1, TCL1A, TBX1, NOS3, IGFBP2, CST7, GPC5, IL13, CASP10, EZR, XDH, SLCO1A2, YWHAH, PIK3R1, SRD5A1, KCNQ1, HAL, CAV1, HSD17B1, IL18, COL4A2, CXCR4, MCM7, RPS6KB1, RYR2, PTPN1, MDM2, F2R, POLR2A, CASP9, CMA1, ITGA2, EIF2AK2, CRP, NR1H3, TNNT3, POLA2, XPC, CD3D, SLC5A7, ANK2, PPARGC1A, SSTR2, SLC22A4, SLC5A5, GSK3B, CBR3, SH2B2, GSN, CFB, ANXA2, GZMB, GGT1, HSD17B8, CSF2RB, CSF1R, PPP2CA, RAD51B, KISS1R, MCM4, FOLR1, HCN1, CD46, SLC22A16, S100A7, PRSS3, SLC6A3, HSD3B2, FTL, ITGA5, IFNAR1, LPL, TLR8, GPX1, RFK, GRIK1, TP53, GSS, NDUFV1, HTR1D, HLA-DRB1, SSTR1, CASP8, NBAS, TSC1, AKAP9, MAPK1, CDC25B, PLK1, LHCGR, IFNGR1, MX1, RAPH1, ERBB3, PTGDR2, ATP5F1C, CHEK1, CKB, PIK3CA, RAD51, INS, TACC3, F5, CETP, MSH6, CTSD, UGT1A9, HSP90B1, ARHGEF6, PRKAA1, TERF1, STAT2, PIK3C2B, MMP3, SLC19A1, GSTK1, VEGFC, ESR2, LRIG3, ETS1, CBR1, PIK3CD, TUBE1, DRD3, CHRNA6, ACACB, LDLR, CARM1, EIF4E, TYMS, ADORA1, AS3MT, AKR1C2, PMS2, BNIP3, ISX, GREM1, THADA, PRKCI, NME2, MRTFA, DCK, GRIP1, STS, FSHR, COX6C, NOS2, ENPP5, HLA-C, GPX3, PDE4D, OPCML, PNMT, YEATS4, FPR1, SPRY1, UMPS, SMARCC1, CDK6, NAGLU, TST, SLC19A3, POLA1, NDUFB4, GREB1, HSD17B4, DCXR, RPS6KA2, CSF2, PTGER2, MEF2C, CUBN, EPM2AIP1, MAP2K1, BCAS3, SULT1C4, ALDH3A1, GLS, CTSB, FOS, TP63, HDAC6, MTMR3, ADH1A, IL12RB2, DEFA3, CFL1, METAP2, LIG1, DNMT1, LGALS1, ICAM2, CDK10, NEIL1, UNG, SORD, NDUFB9, SERPINF1, GRHL1, MTHFR, FPGS, ATP7A, ACADM, NFKB2, CCNA2, ANKK1, SPP1, SHMT1, SOCS3, ALOX5AP, FZD6, KL, CTDSPL, CTNNB1, ZNF652, REN, GSTM2, NPPA, CES1, APOB, HLA-DPB1, ERCC5, IGFBP1, ACVR2B, INSR, PTGDS, SREBF1, MYT1, PTGIS, THOC5, ALDOA, PRKCQ, CCDC88C, PTGER3, BMI1, VDR, RARB, MGMT, CTLA4, SREBF2, PAWR, CD80, SULT1A4, USP5, GNB3, TPO, POLE4, IL1R2, GATA1, MCM6, TH, SULT1C2, CDK7, NAB2, PARP2, FLT3, PLAU, PCLAF, HPGD, PDE2A, FSHB, CGA, KIT, ITGAL, GPNMB, KAT2B, PRKAR1A, FGG, ATM, AURKB, LTBR, FADS2, PLOD1, MTHFD2, SCARB1, ATF1, PDPK1, SLC4A7, TNIP3, HHEX, CDT1, MAPT, POLB, CA9, TGM2, ABCG2, ZNF577, DFFA, GRIN2B, CD209, IRAK1, ADH1B, SLCO1B1, OPRD1, PELP1, FTO, SERPINB5, NTRK1, PARP3, KATNB1, CHRNA9, NCOA1, GRIK4, CACNA1C, TOX3, LIMA1, EMP1, SERPINE1, NQO1, TTK, RPN2, SULT1E1, PLD2, GSR, HSP90AA1, OGG1, CCND1, NDUFC2, CHRNA7, CHUK, MBD4, CDC25C, TIPARP, FCER1G, SNAI1, CNR1, FN1, VTI1A, HYKK, C8G, NDUFA2, TWIST1, ADIPOQ, TRHR, TGFBR2, KLK1, BRCA1, SHROOM2, CDK8, CACNA1A, A2M, TXN, MMP8, PLAUR, PPARG, CCHCR1, GALT, MAPK14, GRIN2A, ADAM33, PTK2, CXCL12, BPTF, ARHGAP10, MMP14, MDM4, PTH, IRS1, PRODH, RARRES1, DHFR, FHIT, NRP1, PLXNC1, E2F1, PHLPP2, CASP6, ALOX5, AMD1, FLACC1, MAOA, CHMP4C, FOLH1, GART, ADAM29, SDHB, CCR5, TYROBP, CYSLTR1, SDHA, ATIC, PRDX4, PLA2G6, MLLT10, CHRNA3, NCOA2, NDUFB8, APOA4, GATA3, SULT4A1, APOE, MTRR, AKT2, PIK3CG, CACNA2D3, PTGER4, FASN, ESR1, MTHFS, XRCC3, CHST3, CDK2, CASP1, NDUFB5, MYH14, FUT2, XAGE3, SERPINA3, GSTT1, LRP1, SLC23A1, TBXA2R, TIRAP, PCNA, CD33, EPHA7, RBP1, LAMA1, POLD3, GADD45A, SMARCA4, ANXA1, SLC12A2, TSHB, MAPK8, IL4, C1QB, TRDMT1, ZC3H11A, TFF3, MKI67, ROCK2, GSTO1, NME1, P4HB, FADS1, MC2R, SULT1B1, CDK1, COASY, PTK2B, SLC27A2, AIFM1, NR1I3, XRCC5, ESRRG, STAT1, IL1B, PIM1, IGF2R, CDK4, MAP2K7, WIF1, XRCC1, GTF2A1, FGF10, SERPINB2, PLCE1, FARP2, VTN, FUCA1, WHRN, SLC22A2, ALDH1A3, HDAC2, KLK15, EHBP1, CA2, POLK, AKR1C4, SULT1A1, GPX6, MET, CASP3, CTSK, CXCR1, DEFA4, MICB, MSH2, KIF11, PANX1, KCNN3, GH1, DCTD, TNFRSF1B, NAT1, COL3A1, NAGK, S100A2, ICAM1, RET, CA1, IL12B, BLM, GNRHR, MLPH, POLG, ACAA1, NT5C, ACACA, BABAM1, SUCLG1, TDG, ADNP, GHR, TNRC6B, TUBB, BIRC3, SULT1A3, EXOC2, HDAC9, RRAS2, ASNS, SLC2A4, HSD3B1, PGK1, RASA1, GRHPR, PRKAG2, PPP1CB, NDUFB2, SULT1A2, SPG7, HSPB1, BCL2L1, BICC1, PDLIM5, CHRNB3, SLC7A1, ACE, HGF, CALR, CDKN2B, ANXA9, SDHC, GRID1, P4HA2, GLO1, USO1, CCL5, GSTM5, IGFBP4, HSPA1L, PLA2G2A, ROPN1L, PTGS1, RETN, FGFR2, ATP5F1A, CAMK1D, FCER1A, PAX9, RAMP2, MIF, GSTM3, CCL2, ALAD, CEACAM1
